Gene lists read by software from the paper's tables and supplementary files (Rummagene). Names were converted to human gene symbols, whatever the organism studied; row order is not kept.

Genes (22): ANXA2, CCDC47, CLIC4, COL1A2, CRTAP, EPHA2, FHL2, FKBP10, GNAS, HNRNPC, HNRNPU, MRC2, OSTF1, P4HB, PAFAH1B1, PDLIM7, PPP3CB, RBMX, RPS10, SERPINH1, STAT1, TGFBI
Column: ijms-24-13841.nxml--GN
Caption: never been linked to osteogenesis before. The details of these proteins are summarized in **Table 2**  Characterization of some of the identified proteins that differed significantly following fluconazole treatments of cells derived from osteopetrosis patients. Details of the 251 differentially expressed molecules between osteopetrosis fluconazole-treated and -untreated cells, as well as healthy control cells, are described in Supplementary Table S1CRTAPPOL_HV2NZP4HBHNRNPCCOL1A2PPP3CBPOL_HV2STEPHA2L1-HAdV-12STAT1RPS10SERPINH1VL1_HPV62GNASMRC2CLIC4HNRNPUFHL2OSTF1TGFBIANXA2PDLIM7CCDC47FKBP10RBMXPAFAH1B1

Paper: PMC10531073
